Paper: PMC10872762
Gene lists read by software from the paper's tables and supplementary files (Rummagene). Names were converted to human gene symbols, whatever the organism studied; row order is not kept.

Column: v319.xml-Table_3-Unnamed_0
Genes (8): B4GALNT4, TMEM175, NME4, PCCA, LOXL1, CYP2E1, ADRB3, CPT1B

Column: v319.xml-Table_3-Annotated_Gene
Genes (27): MKNK2, SLC12A6, GABBR1, PEX14, CD226, DIP2C, NEFH, PON3, BRD2, QDPR, F10, SARDH, RPSA, PLAT, TAP1, ZFP57, FANCD2OS, RNF135, PSKH2, ANO7, CNPY3-GNMT, LY6G5C, SLCO4C1, RNF39, TMEM175, ZNF727, AURKC

Column: v319.xml-Table_4-Probes
Genes (15): SLC22A23, CD8A, CD226, RPTOR, TOP1MT, TCF20, TBC1D16, DOCK1, PACS2, CACHD1, CELF2, RRM1, EML6, PTGIS, SLC39A4
